Paper: PMC5342747
Source: Rummagene, which extracts columns of genes from supplementary tables. Genes are given as human symbols even where the study used another organism, and not in the table's order.

Column: oncotarget-07-75366.nxml--Oligo_name
Caption: as an internal control. Sequences of the PCR primers [58–62] are showed in Table **1**  Primers used for q-PCRGAPDHIL-10IL-4IL-12TNF-αiNOSArg1IGF-1CCL17CCL22CCR7INOSCXCL10IL-13
Genes (8): CXCL10, GAPDH, CCR7, CCL22, IL10, IL4, IL13, CCL17
